Gene lists read by software from the paper's tables and supplementary files (Rummagene). Names were converted to human gene symbols, whatever the organism studied; row order is not kept.

Genes (30): CDH1 TLR4 RUNX2 LPL ADIPOQ MCAM CCL5 TLR3 THY1 PTGS2 DCN POU5F1 ALPL CXCL8 VIM PTPRC VCAM1 NANOG NT5E IL6 IGF2 MYH11 LEP SOX9 SP7 DLK1 ITGA11 SLC7A10 S100A4 SOST
Column: 13287_2022_3154_MOESM1_ESM.docx-0-gene
Caption: The sequences of the qPCR primers used are listed in Additional file **1**  Additional file 1. Fig.S1. a Clinical picture of a CLP individual and image of the corresponding excised lip tissue biopsy before processing. Written informed consent was obtained from the parents of the individual for the publication of these images. b Epithelial (E) and stromal (S) cells are isolated by the explant culture system from a CLP-tissue biopsy (T) (Live Imaging) and their appearance analyzed by CV. White dashed lines in the close-ups depict the typical cell morphology of epithelial and stromal cells. IF staining of E-CAD (red) and VIM (green) confirm the epithelial or stromal-origin of the CLP outgrowths. Scale bars: 100μm (Live Imaging); 50μm (CV); 20μm (IF). Nuclei (Blue). (c) qPCR analysis of five CLP-derived stromal cell cultures (CLP1-CLP5, gray bars) compared to the respective reference cell line set to one (colored bars) for all the cell type-specific markers. *=p<0.05 Controls vs. CLP1-CLP5. CLP-Ep: CLP lip-derived epithelial cells; Frsk-Fb: foreskin-derived fibroblasts; HUVEC: human umbilical vein-derived endothelial cells; C2C12: myoblasts; U937: monocytes; CLP-Ad: CLP lip-derived adipocytes. Fig.S2. a qPCR analysis of hematopoietic markers CD31 and CD45 expression in BM-MSCs, CLP1-CLP5, WI38 cells and a reference U937 (histiocytic lymphoma-derived human monocytes) sample. *=p<0.05 U937 vs. BM-MSCs or CLP1-CLP5 or WI38. b BM-MSCs, CLP1-CLP5 and WI38 proliferation over a period of 7 days. c qPCR analysis of the basal expression of the osteogenic (yellow box,R UNX2, ALPL, SP7, SOST), adipogenic (orange box, DLK1, LPL, ADIPOQ, LEP) and chondrogenic (blue box, SOX9) markers in BM-MSCs and CLP (CLP1 or CLP3 is reported). C-ag (be): Chondrogenic-associated genes (basal expression). *=p<0.05. Fig.S3. a FACS analysis for the expression of the stromal marker STRO-1 in BM-MSCs, CLP and WI38 cells. Blacked dashed lines in the FACS plots indicate the threshold of unstained samples. The percentage of positive cells for each sample is reported. Gating strategy is presented in Suppl.Fig.6. b qPCR analysis of MSC-markers CD73, CD90 and CD105 in CLP1-CLP3 under standard (10% FCS) or reduced (0.3% FCS) serum culturing conditions. FACS analysis for CD73 expression with 10% or 0.3% FCS is reported to the right. Black dashed indicate the threshold of unstained samples. The percentage of positive cells for each sample is reported. Gating strategy is presented in Fig.S6. c qPCR analysis of CD106, CD146, ITGA11, IGF2, NANOG and OCT4 in BM-MSCs and WI38 under standard (10% FCS) or starving conditions.d Heatmaps reporting the results of the Luminex assay on BM-MSCs, CLP1-CLP3 and WI38 conditioned medium for 71 cytokines. (Blue: low expression; red: high expression; gray: not detected expression). Protein concentration is expressed in pg/ml. Fig.S4. a qPCR analysis of the MSC-markers CD106 and CD146 in BM-MSCs, parental CLP and 30 CLP-derived single cell clones. *=p<0.05. b q [...]

Paper: PMC9461253
